Paper: PMC5517520 (part 21 of 64)
Source: Rummagene, which extracts columns of genes from supplementary tables. Genes are given as human symbols even where the study used another organism, and not in the table's order.

Column: 41598_2017_5960_MOESM5_ESM.xlsx-Supplementary_Table_5-Unnamed_141
Caption: (PKSP) search to identify novel putative substrates of these kinases. The resulting search produced 1234**5**  Supplementary Table 5
Genes (697): SUPT20H, SNX13, KCNA6, BIN2, MECR, HCFC1, RELA, PIWIL2, ZMYM4, SPATA31A1, IMPA1, HSD17B11, NUTM1, CAP2, CIMAP1A, ADAM20, TTLL6, RGS7, SRRM1, AMOTL1, OR6N2, SETX, SYNE1, CSF2RB, CREB5, MYL5, SH2D6, DNAH17, AMT, MAML3, FAM110A, PSMD4, MAGEA9B, CDC14A, ZNF219, C1QL4, PKD1L1, CCR5, PDZD2, PRKAB2, LTBP1, GGN, EFEMP1, NR1I2, TMEM218, NAA20, RHOT2, PTPN14, MAPKAP1, SCN2B, FANCB, CDV3, DDX41, NBEAL2, SRGAP1, SCAF11, DNAI4, RING1, SRRM3, MUC12, VILL, TRIOBP, SPATA31C1, FANCI, SORBS1, ANKS1A, ATP2B2, BAHD1, SIPA1L3, CCDC34, CSF1, BRWD3, LIPE, DOK7, RAB5C, FAT2, FXYD6-FXYD2, AAK1, KCNA2, KIAA1614, SLX4IP, ZNF292, RFTN2, VARS2, ARVCF, LRTM3, ADSS1, KCTD13, MAD1L1, MXRA5, NCOA1, ACP2, NLGN3, KRT2, OR1L3, PTPRK, OR2V2, KIAA0319L, SYNDIG1, TUBGCP2, TEX15, RAPGEF1, GPR158, PIKFYVE, PRKAR2A, SETD5, NARS2, RNF111, SPATA31A3, AKT2, WAC, ZNF559-ZNF177, TSPEAR, TMPRSS6, ANAPC2, EIF2S2, HOXA3, NRXN2, P4HA3, NACA, UGGT1, KATNAL1, RAB5B, KIAA1210, C5orf24, SPTBN1, NUP153, EXOC1, RER1, CNTNAP1, NUDCD3, TAF4B, TPX2, TDG, PRG4, CCNT2, PCDH11Y, FAM204A, ZMIZ2, NHSL3, ZNF438, MEX3C, BORCS6, BEST1, TUFM, DDX42, PPP1R12C, ABRAXAS2, PTP4A3, PPP1R14B, TJP2, C1QTNF8, BICC1, GPATCH1, ASPDH, KLK6, NKTR, CHST2, SPATA31A6, ARHGAP32, RAB5A, DSG1, PRRC2B, CIMIP6, IMMT, EVI5, MUC5AC, EXOC8, RP1L1, ARMH3, C1orf116, SMARCD2, NEB, B4GALNT1, NRXN3, ABCE1, FRMPD3, MRPL23, ZC3HAV1, XPNPEP2, SYTL2, HNRNPR, PHGDH, MEGF10, CDHR1, TENM2, FLG, TEX9, C8orf48, TTN, STARD9, COL6A1, PPP4R1, GATA6, KIF1C, OR2D2, U2AF2, PITHD1, MEFV, FGFR1, TTC1, OR5M10, PRODH2, SPATC1L, MS4A7, DIDO1, COBL, CUBN, DEAF1, CCDC180, RNF135, RSF1, EXOC7, KCNMB2, NANOGNB, BAG5, SELENOV, ADGRG4, SH2B3, MAST4, HLA-DQB1, MAP10, PRPF4, ZNF264, TSLIG3A, KCNA4, SH3GL3, DCBLD1, EIPR1, CIBAR1, ARHGAP28, HEATR1, PAPOLA, OR2V1, GRWD1, BIRC7, WDR37, SP7, MUC22, FOXM1, PAN2, FAT1, PLEKHG4B, KCNJ16, MAGEC1, OPRPN, MESP2, FBXO38, SORL1, SNAP91, MAP2K3, TRIO, C17orf100, SP1, ADGRL3, L1CAM, OR5T1, E2F1, WDR25, SACS, WDR46, WDR59, CYRIB, OR2T1, ECE1, MYL12A, PRRC2C, PPP1R12A, FAH, PELI1, BLTP1, PPP1R14C, SAP25, NEO1, OR5F1, MOV10L1, TNS2, PNISR, SIRAL1, NOTO, TLE2, GPR132, EPHA1, NIPAL4, OTULIN, PPIL2, PKDREJ, NOL6, KANK4, PKD1, DDX56, AKT3, ROBO3, AMMECR1L, ATP13A1, NCAPG, NUP188, CEACAM8, ZBTB42, CLIP1, ARID2, MCAM, INPP4A, SH2D3C, ISLR, DDX3X, AGFG2, NYX, CRACD, RPS6KC1, KCNQ2, HIRA, RBM14, CAMKV, BCORL1, FGA, OBSCN, SYNCRIP, WNK2, ZSWIM7, MICALL2, SERPINA3, ERC1, SIAH2, GSK3A, HPS3, TACC2, N4BP2, KREMEN1, HIP1, YLPM1, MESP1, NLRP5, B4GALNT4, SOX18, ZSWIM5, CSNK1D, TUSC1, RASIP1, DOCK6, MDN1, OR13C9, MYL9, PCDH11X, EPOP, KCNA1, OSBPL1A, MAGI2, CXCR3, RFX3, NAB1, DHX29, ARRDC1, UBP1, GPC4, GLCE, OTX1, OGFR, STEAP3, CDHR4, POU2F1, BICRA, WDFY4, NEUROG3, GDPD3, PHF3, SLC35E3, KCNH3, HDAC6, TMUB1, ALG11, UGGT2, VRK1, GFRA3, ACSL6, NEXN, PCM1, MYL12B, NOD2, HECW1, AASDH, ADGRG1, TCOF1, TJP1, PRUNE2, G3BP2, GRIN3A, GTF3C1, C11orf24, TET2, ITGB4, FOXO1, CFB, WT1, DLGAP3, STAB2, EDC4, TANGO6, OR6N1, GALNT3, LAMA5, LRIF1, CMYA5, MGA, MUC16, MSH4, KLF16, CHMP4C, FASN, SERPINA2, HNRNPU, RASGRP3, PITX3, CENPC, NUP214, CEP164, PML, ZBTB44, FOCAD, SYNPO2, PTPN22, GJA3, SP110, OSGIN2, MYOM2, CHD2, RAI1, ADAM12, NUSAP1, GRIN2B, GBF1, ZNF750, FREM1, ANKS1B, PRRX1, VCAN, SCAF4, PER3, ZFHX2, DOCK5, SPATA31C2, MARK3, CRACR2A, GPR179, NDC1, POM121L2, STAC2, KMT2A, DNHD1, SHCBP1L, CD163, PKP1, NEUROG2, NID2, ITGA5, TERT, FBF1, HOOK3, COL12A1, IGSF10, ATG4D, SLC34A3, DOCK8, DMXL1, FGFRL1, LAMA1, NID1, HELZ, SMARCAD1, OR5T2, THRAP3, CBFA2T3, ABCC2, ADCY8, EMD, ARMCX4, IPO13, MTUS2, ICAM1, PROM1, MED12L, MUC3A, SPDYE16, SPEG, TNS1, EMILIN2, KCNA5, SLC25A16, CDH1, TXNRD1, STON2, CUEDC1, BAZ2B, TMPO, CAPRIN2, TRIM39, MEX3B, LATS2, CEMIP, PODXL2, BMP6, ZNF473, MYBPC3, PKMYT1, PRKAR1A, LBR, SH3KBP1, RBPMS, SCEL, KRT5, ADNP2, PKHD1L1, UTP25, CROCC2, ARMH1, ZYX, POC5, EPB41L2, ICAM5, NRXN1, FOLH1, FAM193B, ATP8B4, MYO1D, PRG2, C16orf96, SUGP1, SPATA31A7, NRG4, HOXB7, OR2AE1, ZMIZ1, BCLAF1, SDR42E1, PLCL2, TGM6, PRRT4, KLK3, LYPD3, MUTYH, GAS2L3, ZNF638, DHX57, MACF1, RHPN1, E2F6, SYT3, TNFAIP3, TSHZ2, CADM4, TKTL2, SZT2, FBN1, FGD5, CDK13, OPTN, RNF6, SBNO2, OSBPL7, HLA-DRB1, RIOX2, MTERF4, PEX5L, PRXL2B, EPHA10, CCDC177, PHF14, TRIM6-TRIM34, HGFAC, ATXN7, MAGEA9, ACE, FRMD4A, PON1, PCLO, MEX3D, FOXA3, LRRC56, DENND3, TK2, SALL3, WNK1, SCUBE1, CLPTM1, USPL1, SPATA31A5, PROSER3, BCAP29, RUSC2, LRP1, CTTNBP2, GPC1, SNCAIP, MCRIP1, MYO18A, PIK3C3, APOB, ZBED6, NOS1, FGF5, ANKRD2, GLOD4, GSE1, MALRD1, ITGAX, DAB2IP, FN1, ESAM, PPP6C, KLK2, MUC5B, P2RY8, CMTM7, IGSF3, MAST2, NHS, GOLGA3, MEGF11, CRYBB2, TRPM4, USF3, TMEM121B, LARP4B, GDF3, KIAA1549L, C19orf47, LIMK2, RBBP8, EPHA8, PCDHGA6, SALL2, TSEN54, INSM2, COL4A6, KANK2, BSCL2, PRKAR1B, CENPF, TRIB2, JHY, MTSS2, OR1L8, JMJD1C, MCF2L, RMDN2, WASF2, INKA2, NUDT21, SIRPB1, KIAA1217, DICER1, RBMXL2, KDR, SLC9A5, PRTG, OR6K6, AKT1, ADD3, CCDC190, ZNF184, MUC17, LAMP1, MECP2, KLHL22, PRRG3, PPP1R14A, SPTY2D1, RADX, CATSPERT, ZIC1, SLITRK5, TLK1, MUC19, HADHB, MIS18BP1, TAF15, CACNA1D, MTNAP1, ATG16L2, OR5M1, DAB2, GAB2, KCNN3, GPAA1, KCNA3, GSAP, TBX3, NRBP1, SH3BP1, MBD4, PNPT1, GPRASP3, MUC4, SIRAL2, EXOC3L4, UBALD1, CXXC4

Column: 41598_2017_5960_MOESM5_ESM.xlsx-Supplementary_Table_5-Unnamed_142
Caption: (PKSP) search to identify novel putative substrates of these kinases. The resulting search produced 1234**5**  Supplementary Table 5
Genes (307): NEU4, GART, PSD3, ZNF428, DCTN2, ADAD2, NRK, TMEM131, ZNF138, NFATC1, SMG5, PTGIS, NIN, PCNX1, GPATCH1, SI, SANBR, U2AF2, LGI1, GRAMD1B, DYM, PCSK9, MEI1, PFKFB1, IQGAP1, ROCK2, IGF1R, RIOK1, POP1, EML6, PPP2R1A, CARD6, KLRC1, GBX2, LRRC1, SUPT5H, JMJD1C, PAG1, BLVRA, SETD2, NUP93, MED15, TSR1, CD19, ALPK1, EPHA5, CDK11A, FCER2, KIAA0232, CD300LF, TOLLIP, MEF2D, POLA1, MTM1, MTCL1, NOA1, TPPP, NUP214, CCDC82, ACVRL1, C2, GAB1, FRMD6, EPHA6, NMRAL1, DTNA, ANPEP, CLPX, SPATA31G1, FGG, HNRNPR, LTO1, CEMIP, PPP2R1B, SPHKAP, DNAH2, SEZ6, PELO, ATN1, SACK1G, CDK11B, GAB2, NBPF10, FRMPD2, HSD17B8, KCNJ18, GTF2F1, CSMD1, SIGLEC15, RFXANK, HELB, CAND2, SIDT2, TACC2, CAND1, TMEM130, ANK3, SPMIP2, AP3D1, MFN1, PLCL2, OSBPL8, CATSPERD, ADPRH, ABCB11, EXOSC10, ARID4B, SYNE2, PARP11, EIF3D, PES1, OSBPL6, EXOC6B, NR3C2, PPM1E, ROBO2, NEO1, LRP1B, CREBRF, DSG2, NAP1L5, DCAF15, LVRN, LARP7, DPF2, INSR, IQGAP2, KCNJ2, ADAM23, ASCL1, ASPH, CACUL1, SYNCRIP, TECTA, CA14, TENM1, TMEM106B, ARHGAP11A, TRPM1, CNTNAP1, DHTKD1, DMXL2, KRT2, ABCB8, TP63, RTP4, PDGFRB, PFKFB4, SMARCAD1, ZFPM2, FLACC1, DIS3L, GRID2IP, TUBGCP6, USP29, DYNC2H1, EPG5, MUC16, RSPH4A, CSMD2, GTF2A1, PTPRQ, CLNK, EIF5B, NFKBIB, NCAPH2, STEEP1, DOK1, IQSEC1, LCP2, SAMTOR, LATS1, CCDC88C, PCNX3, NTRK1, SH3BP2, DEUP1, CATSPERE, IDH3B, ESYT3, PHTF2, GAB3, CBL, NBPF1, IK, CUTA, CHD2, CMBL, KCNJ4, CEP152, HFM1, MGAM, ASTN2, KCNJ12, PLEKHG1, IDS, GGT7, HLA-DRA, ATRNL1, CFDP1, FCGR2A, LPAR3, SLC7A6OS, F8, TRPV2, FERMT2, BAHCC1, FAM107B, KIF16B, ERBB4, GPATCH11, GFM1, PDE1A, ANKRD18B, MSMB, ADAMTS12, GTF2E1, POGZ, SCRT2, FLG2, MANBA, ARHGAP39, ZNF654, LYSET, SH3TC2, TLR6, FCGR2C, IRS1, FRMD1, RAPGEFL1, TTC21B, OPCML, TRIM16, MYT1L, DHX9, SCN8A, PCLO, TAMALIN, ABHD16A, B4GALT3, OCLN, TRPA1, IRS2, PPARGC1B, ATP9A, MLEC, ATL2, PRSS55, EML5, IDH3G, ZMYND8, PGF, ARNT2, COG4, TBC1D23, GALNT15, DIAPH2, PHF11, IL16, SOX7, UNC13C, WDR33, MCTP2, PTCHD3, FAM133A, PAH, INTS1, FILIP1L, BRCA2, IRS4, TRIM69, ADGRV1, SERPIND1, SLC24A4, CFAP96, KCNJ3, FAM187A, GTF2I, MAPK8IP1, TSPYL2, FKBP5, EXOC6, PCDH17, MGAM2, BAP1, STRN, CENPF, BSN, LAMA5, TMEM72, ARMH3, TJP3, SYNM, MAPT, SKIC8, GCNT1, MCTP1, GAD1, ALPL, BANK1, GADL1, CLEC1B, ZC3H13, ZFP36L2, ATXN7L3, PANK4, PCDH7

Column: 41598_2017_5960_MOESM5_ESM.xlsx-Supplementary_Table_5-Unnamed_143
Caption: (PKSP) search to identify novel putative substrates of these kinases. The resulting search produced 1234**5**  Supplementary Table 5
Genes (736): RAB34, SELENOM, NUP210, ELMO2, FOXI3, ZNF829, PDE5A, SLC1A7, AQP4, RGMA, MYB, TNXB, RUSF1, DNAJC22, MAPK14, RSRC2, SAYSD1, AMOT, ARRDC3, BNIPL, CAMTA2, SIGLEC1, LAMB2, EGLN2, SLC6A16, ICOSLG, KCNJ14, SPTB, HIF3A, ME1, GATA5, CDK13, SLC16A8, HSPG2, ZNF737, CEP120, CDH20, HECTD1, IQGAP1, CDH11, DMXL2, FAAP100, HDAC7, MAZ, MAVS, ULK4, IARS2, APOA4, IL17RE, CASR, EPPK1, PHACTR2, KIF4A, PEX39, PTPRD, UNC13A, TLN1, RBM5, CD320, GCN1, PKHD1, CELSR1, NUDT4, NBPF12, POFUT2, HLA-DMB, DOT1L, DNAAF11, NCKIPSD, ZC3H11D, RNF213, DSG1, ADPRHL1, PLEKHH3, ZNF516, DNAAF1, YBX3, ASB1, KDM4D, AOC3, NBPF20, ADRB1, CLBA1, USF2, ATN1, VCF1, LY75, ZNF207, BCL2L13, MKRN1, PPP1R26, TEKT3, PCF11, RBM33, PTPRN, ZBTB16, MAPK7, SNAPIN, CHRM5, TOP2B, CELSR2, ERCC5, COQ8B, CACNA2D3, MARK2, FBF1, SKOR2, PLCB1, OBSCN, CCDC74B, TSSK1B, RESP18, DNM1, PPP3R2, ALPP, IREB2, OTX1, GTF3C3, CARNS1, ZBTB7B, C2, AP1B1, CNOT11, GGN, DENND4B, RUNX3, B4GALNT3, NBPF19, ZNF684, CNP, NAV1, COL27A1, APC2, CFAP47, MOCS3, ENG, MPND, CSNK1E, LAMA1, EOMES, KLC1, HMGXB4, CCDC177, FCGR2C, PPP1CB, WDR72, ZAR1, CNTNAP3B, GAS2L3, MINDY4, GFM2, SLC16A3, VPS13A, ARHGEF25, TULP4, CADPS, SLC24A1, NRIP1, SLC22A31, RIPOR1, RFLNB, PAX9, BIVM-ERCC5, PRAMEF33, FBXL16, NUSAP1, DNPEP, ANLN, CRTAC1, UNC13B, ASB8, MCM3AP, TOP2A, CPNE3, MAST2, NHSL3, EPHA8, NKTR, SYNM, COL9A2, HNF1B, UQCRC2, PKD1L1, PLD4, SORCS1, FNDC7, CCDC137, E4F1, TTI1, SPTSSB, ZBTB17, TTBK2, KRT1, SIX5, REPS2, NOTCH3, EIF4G1, SLC35A2, PTGR3, FGF22, NBPF26, PSG6, ADNP2, PRRC2C, SAMD8, SYNRG, RSBN1L, NMRAL1, FCGR2B, SLTM, MUC20, STXBP3, PARM1, PRAMEF10, DNAH2, PRR12, RCOR1, NCAPH2, FAM170A, KIF13A, LSM11, NAV3, MUC16, RASGRP4, ARHGAP32, CNOT10, ATP6AP1, SF3A1, SNAP91, RANGAP1, SHC3, TNR, ADSL, ARSI, CUX1, GDPD5, ACACA, ARHGAP27, PSG1, TSTD2, FRMPD2, WNK2, TBC1D10B, CEBPE, NAGK, SLC47A1, KIAA0930, TBC1D16, KLC2, ZMIZ2, NFATC3, PSG7, KBTBD11, CEP170B, DLG3, ANKRD23, PEX16, MICAL2, MYORG, FANCA, DISC1, TTN, ZC3H3, HIVEP3, PRPF18, TPD52, BSN, ST3GAL3, CDCA3, VWA8, SLC28A3, SHARPIN, ZNF469, HMX3, POT1, DNAJA3, RPL29, PSG11, RIPOR2, CD86, RERE, ISLR, GJD4, IFRD1, GPR37L1, LIX1L, RILP, MAST1, TEX261, TCOF1, KIF22, PLXNA4, CREBZF, CAMKV, KLK7, ZSCAN1, DGLUCY, RNF123, PDZD2, EYS, CCNDBP1, CACNG2, OR13F1, STOML2, USHBP1, DEK, SCLY, S1PR2, ZBTB9, MRTFB, SLC22A9, ALPG, TMEM200C, PPRC1, MMS19, SIAE, HIVEP1, ELFN1, ENO4, BHLHE41, IPO9, ATAD2, KIAA0319, AGAP2, ATP7A, BRINP2, HOXA2, FAM194C, FCRL5, MIIP, AFF1, TSEN54, MROH7, ZNF385A, WARS1, MUC3B, FOXK1, ANK2, COX11, SNX32, ADGRE3, TRIM24, SPTBN2, PSG3, B3GALT4, EPB41L1, COMMD4, TONSL, WNK1, ARID2, SLC36A4, NHS, DLAT, GAPDH, C20orf141, NYNRIN, CNTNAP3, SMARCC2, SIGLEC9, CIMAP1A, IQCE, KDM3B, DLG1, FAM193B, NPDC1, CDH18, SHROOM4, STAT3, TULP3, CAPN7, GARIN4, KLK2, SYNPO2L, KMT2A, NBPF10, MEF2C, PRELID3B, PDCD7, IGSF9, C2CD5, SHISA6, PTCH2, SPATA31H1, RHBDL1, AP2B1, CHST10, PRKD2, FCSK, MTCL3, FAM151A, CABYR, CABIN1, FLNB, CCDC166, RFX2, SANBR, CASP8AP2, VAX1, PARP10, RSPH6A, ULBP2, DCHS1, METTL24, FBLN1, STARD9, CFAP44, TRO, MCM10, CRYBB1, STK39, MUC19, ARRDC4, RBBP6, ATRN, POU4F1, TRAPPC2L, USP21, FRMPD1, IL1RAPL2, DNAJC17, RALGDS, TAF4B, DLG5, ACSL6, WDR26, MACF1, PELI1, SYTL2, ITGAM, AHCYL2, PRPF4, TMEM98, TRIM28, ADD2, INTS12, CDH26, TAMM41, FSTL1, CRY2, MUC3A, MUC1, SNX19, ARHGEF5, MTOR, SLC60A1, SLC6A17, DNAJC11, LRCOL1, TRAF3IP2, EP400, SPTBN5, IGF2R, MEI1, SCRIB, ZC2HC1C, GLB1, FHDC1, MTMR2, CFTR, SPHKAP, COP1, GTF2A1, NOMO2, MAEA, TPD52L2, USP26, ZSWIM8, ZNF655, PROSER1, GPR137B, TMEM135, PCK2, LMNB2, WWC2, RPA3, ERCC2, ACSL1, MARCKS, FCGR2A, CACNG1, PRPF40B, PARN, CPNE1, NBPF9, NOTCH1, TMEM267, WIZ, ATRX, ZNF292, VWA5B2, WNK3, ARG2, RPS3, TIGAR, TSC22D1, CYB561, WDR90, RNF111, ROBO4, MGA, AFF3, SPEN, PSG5, USP31, ENPP2, SCAF1, ABL2, DMRTA1, ULBP1, MED12, HACD2, KLHL1, COPB1, CST5, SLC6A13, TAOK2, CDCA7L, FBXO43, IFI27, CLDN25, SNCA, PHF8, VWF, FATE1, DZIP1L, PSMD1, DHDH, CARNMT1, OTUD7A, BLTP2, SCFD1, MAPK8IP3, ZC3H12A, ATP6AP2, LRRC37A, NOS1, ALKBH5, RPS10, OR4D1, ANAPC2, MAN2C1, RAET1G, GPR162, ADGRF3, SSX2IP, DNAH10, SIPA1L2, MUC12, SRCAP, H1-6, RAB11FIP5, TECPR1, RBM24, KAZALD1, PSG4, INSC, MUSK, CWH43, ADGRB2, CDHR3, CSPG4, CPAP, SEC13, HTRA3, PHLDB2, TAOK1, NUP62, COA8, OR2W3, AKAP9, REL, CABP2, SOS1, SH3GLB2, TMEM132C, RPS10-NUDT3, ARHGEF28, ZNF195, TBX2, OR2AP1, SPAG8, ZNF556, LAMP1, IRF2BP2, ZMIZ1, PKP4, MTMR1, NOMO3, FRAS1, MLXIP, NCOR1, TNS3, FAM161B, RALGPS1, PLEKHA4, PPM1E, NPLOC4, ASPSCR1, PLCL1, AHCYL1, MATR3, RP1L1, TBL1X, XPO6, PLAT, CC2D1B, ARHGAP29, ZNF597, SF1, CHD1, COL7A1, NR2C2, RAB44, ARMC2, SEMA3E, HDAC2, POU2AF1, MCAM, CCND3, LZTS2, JRKL, CDHR1, MYH10, JPH3, SMPD3, NBPF14, GARIN5B, LRRC37A2, SLC17A4, ARSL, EFCC1, TCERG1L, TLR5, MAGED2, FAM8A1, ABCC6, PI16, AMOTL2, EPB41L4A, CRMP1, GBA2, ZNF367, MCMBP, HCFC1, FBRS, RPGRIP1, PRR36, NYAP2, DNAH12, SNRK, TTBK1, HDAC9, PYM1, ZFP36L1, ABCC1, KCNA4, PSG8, GPR20, GSE1, HUWE1, GOT2, GPR25, ZBTB22, ZNF517, NGLY1, SEPSECS, KLF2, RUBCNL, EDC4, ARPC4, RHBDL3, LRRC37A3, PGR, USH1C, PTK7, PRPF31, CACNA1H, ZNF609, ARHGEF38, FOXB2, NSF, KRT5, BAP1, PLIN1, PMS1, SORBS1, NOVA2, GABRQ, PTCD3, ADM2, PCDHAC1, SRRM5, PRDM5, PRKD1, FGF4, SPON2, NEFH, SPDYA, SSC5D, RELCH, RAET1L, SUCLG1, CLCN1, MYRF, LRBA, DSG3, SRD5A2, NOP14, DECR2, EFCAB5, DPYSL3, GPR143, CRB2, SIGLEC8, UBN2, PPP1R16A, NXPE4, EXT2, LIME1, TRPS1, CLCN7, GFER, RRP1B, CAMK2G, MKI67, CATSPERG, DESI2, DOCK6, SOX15, ARPC4-TTLL3, ADAMTS16, LRFN3, MNT, AMER2, ZNF438, ROBO1

Column: 41598_2017_5960_MOESM5_ESM.xlsx-Supplementary_Table_5-Unnamed_145
Caption: (PKSP) search to identify novel putative substrates of these kinases. The resulting search produced 1234**5**  Supplementary Table 5
Genes (758): ATP8B4, SYNE2, GLTPD2, BTK, DNAH6, OXCT2, MEF2D, ATAD5, MGAM2, ARAP3, C6orf136, KCNQ5, B4GALNT3, ERICH6B, COLGALT2, YTHDC1, PLXNC1, RPGR, EPM2A, CD33, NBPF20, TTI1, SIPA1L1, ATP9B, HIVEP1, PRR14, ABHD18, PRKDC, NCAPH, BEST1, OR4D2, OTUD6B, RMDN2, ENO2, NR2C1, TRIM16, CEP104, MOSPD2, ADAR, TXNIP, HEATR1, PARP10, WDFY3, CDH16, DPY19L2, DEF6, VPS13B, ASIC5, STK11IP, STEAP4, CDC42BPB, SIX1, CMC2, NBPF26, OR5AL1, FCAR, DOCK7, DPP6, SYN2, MID2, PTCHD3, CXCL16, CDADC1, SETD2, FH, PRKAR1A, FGFR2, HYDIN, LRIG1, EFCAB3, TRIM69, VPS13A, CSMD3, PEG3, EXOC4, DDX4, FAT3, PKHD1L1, VIPAS39, HTR1F, MDGA1, SLC12A9, KCNT1, TOMM34, LCP2, ODR4, PTPRS, TAF1D, MUC17, ZMYM2, TMEM255A, TOM1L1, MLH1, LRRN3, STK40, FOXP1, GDPD5, PLXNA1, COPB2, MINK1, ADAM17, GCK, SERPINB12, LRRC41, PDCL2, BRD10, AMIGO1, MOV10L1, LSM12, TMPPE, TRPV4, PDE1A, TBX21, WWP2, RDH10, TMEM43, LRCH3, POLD3, GOLIM4, MGAM, RIN3, PCBP2, NUTF2, PNPLA6, MYRF, BICD1, IL1RAPL1, DCSTAMP, UGGT2, HMCN1, NRDE2, FLII, SOS1, CFAP96, SEMG1, USP45, PRSS22, PABPC1L2A, MED13, SF3B4, OR52K2, DNAH10, KLB, PLXNA2, EPHA10, ASCC3, IFT140, MGA, ARG1, NCBP2, PRR14L, BEST3, MYH15, C6orf58, RNF123, IFT46, IRS4, CHD6, P2RX6, BUD31, NBPF1, SULF1, N4BP2L2, SCAMP4, ARHGEF10, JAK2, FBXO8, WDR7, ODAD4, DTHD1, ZER1, GCN1, POLR3GL, OSGIN2, HAUS7, SOS2, TBC1D2, TENM4, CCM2, UNC80, NECTIN2, LY86, RIMS2, SIK1, AASS, SLA2, F8, PKP2, SCN9A, BLTP1, PCGF6, FZD10, SEC61A2, ACSL3, ATRX, PPP5C, STIM2, ATP8B3, DICER1, NAA15, FLG, DYNC1LI1, ASH2L, NOX4, VASH1, TRRAP, KAZN, SMC1B, PI4K2B, KLHL41, CCDC88A, IL16, ARHGEF12, PKD1L2, KCNS2, AK9, CCNG2, RNF32, CA10, ELOVL7, UCK2, HBS1L, FOXP4, AP4E1, PLXNA3, GOLGA7, LRRC66, CD300A, BEST4, PREPL, NPHP3, BLOC1S5, VPS35, RASEF, USP9X, ST8SIA5, DEFB104A, TSG101, SGO2, SCN4A, ATP1A3, HDAC9, ZNF570, SZRD1, EMILIN3, CNOT2, ERN1, PABPC1L, LATS1, GFM2, BMX, NOX5, SLC26A9, PDE3B, DDX46, PRRC2C, STARD13, MTA1, ERBIN, SLC9C1, CFAP54, PTPRM, PTPRO, SPRY4, AMIGO2, DSG4, PANX3, ZNF19, TNS2, P4HTM, TRPC7, ASCL3, RMDN3, SLC35C1, ZNF219, GMPPA, MUC16, CCNI, HIPK2, GTF2H2, KAT6A, LAMA1, NDST1, KRT35, BMP4, PDE1B, SEC23B, ALKBH3, GAD2, JAZF1, DSG3, CPSF2, SIGLEC10, GNB2, PPARGC1B, RAB40AL, AP1M1, AMBRA1, SIX2, SLIT3, LYST, DET1, SLC12A2, DNAJB14, RBM41, RCE1, STK35, UFC1, NBPF12, IL19, LRRC8B, LINS1, TTLL7, ACOX1, ACSF2, EEIG2, CNTN3, SEC61A1, PTPRD, NWD2, ALS2, PI4KA, IQGAP3, CALD1, HTR1E, LILRA6, GOLGA1, MTUS2, PLEC, PCLO, WDR20, VCAN, APMAP, TENT2, LRIT3, LBR, ZSWIM7, ZMPSTE24, FHAD1, IFT80, ZNF169, HFM1, TTN, DUSP7, PDE6B, TTC32, ATR, TRPC5, ARHGEF15, ATP1A1, TANC2, TBXAS1, PGRMC2, FRYL, ERBB4, PSPN, OVCH1, DNTTIP2, ORC2, PYGB, SEZ6, SNF8, DSC3, MICAL3, MC3R, POLG, ZNF717, GALM, TAP1, NBPF15, SIPA1L2, USP9Y, CDKN2AIP, LRGUK, ATRNL1, SUPT16H, UNC79, SIX6, LMNA, LRRC43, EPN2, PLEKHH2, TRPC6, SAMD9L, TBC1D19, HIVEP3, LOC102724428, PSMA8, ADGRG3, MAPKAPK3, FSIP2, NUP160, PTCHD4, RBM33, TTLL1, ZCWPW2, SSBP4, LMNB2, CKB, TANC1, RAB40A, LMOD2, CYC1, KCTD18, USP10, LRRC70, PLCB4, SLC2A6, GNB1, PWP2, RAI2, CD48, PKHD1, PGD, MTA2, SEMG2, SF3B1, PARN, COL11A1, OTUD6A, UBE4A, AP1B1, GRIN1, IQSEC2, MRPL3, ABLIM1, SLC35A1, XPNPEP1, NBPF9, PHB1, PRSS48, MCM3AP, PDE1C, SLC25A48, SUN5, ABCA5, WRN, XIAP, LACTB, ALDH1A1, GAA, TYRP1, ARHGAP24, CC2D1A, NINL, ARMC8, C17orf78, CYP2B6, F11, IQGAP1, LRRIQ4, ZSWIM8, TNFAIP3, TASOR2, LRBA, NBPF8, SIPA1L3, GABRP, PRKCA, CELSR1, VTI1A, TAS2R9, BEST2, H2AX, ATAD2B, PGLYRP2, PYROXD2, LAMA5, PRSS55, PTK2B, SASH1, SKAP2, MFHAS1, DLEC1, DNAJC14, ERCC6, LMNB1, SUPT5H, WDFY4, DHRSX, MTA3, CHD7, SLC44A2, KIF11, DOCK8, SERPINA6, SUMO1, LPCAT1, C7, PDZRN4, SASH3, EPPK1, LOC102724159, IRX6, IMPG1, MYOT, HMX3, APPL1, XRN1, XKR3, ZNF586, DYNC1LI2, GLTP, TDRD15, CCDC43, DEFB128, GFOD2, DEFB116, TTC28, TSPAN15, MIEF1, FAM133A, UBE2O, SIPA1, POC5, PSAP, CRK, EPN3, RAB40B, NBEAL1, HYCC1, DOCK6, SAMD9, LILRB3, PAIP1, CHAC1, DSG2, ITK, PTPRN2, RFESD, FAM133B, MAP4K4, TRIM59, POR, POLR1A, CDHR2, MEST, SLAMF6, CAND1, AP2B1, RALGAPA1, F13B, CPA6, SLC9A3, GFRAL, PNPO, MME, ACTR2, KCP, NBPF14, HIVEP2, GDF9, CRKL, MED24, FGFR1, DHTKD1, SLC7A10, TNPO2, ZNRF4, CHRNB4, PPEF1, NFU1, RABEP1, NRG1, BLTP2, STAB2, CTNNA1, TRPC3, PIERCE1, NDUFV1, RBM15, FPGS, MTMR8, MTOR, DNAAF9, UFL1, EIF4A2, DAAM2, SVEP1, CCDC82, CNDP1, MYO5A, CDH10, KATNAL2, PHLDB2, PRTG, CES4A, GNB4, ECM2, GBA2, ZDHHC20, DNAH8, SLIT1, BANK1, BMS1, INTS3, ARID1A, DNAJC3, SPATA7, EFL1, PFKFB1, SENP6, PFKFB3, USP32, KCNG3, NBPF10, PLXNB1, RAB11FIP3, UGT1A1, HAVCR2, TRPC4, MCRIP1, NEK9, SRGAP2B, NAGPA, PTCHD1, PASK, PLCG1, NPC1, LAMC2, RPS3, PABPC4, ATP11B, CTRL, CMYA5, LGR4, DEPDC5, SUPT20H, CEP135, SRGAP2, FLNC, COMMD2, EXOC6B, FLNA, AHR, PTPN22, CHD8, PLK4, COQ7, UBA3, HECW2, NBPF19, KNL1, CD101, CCDC14, NYX, DENND1A, CRADD, NUP205, COG7, PSD2, IGSF10, SLIT2, POF1B, SRGAP2C, SLC18A3, DSCAML1, GADL1, ASNS, CDK5RAP2, ASIC4, SLC8A1, EXTL2, PDE11A, SERPINE3, NBPF11, IREB2, EIF3E, NUP155, ALG3, PABPC3, GPR88, KIAA1549L, SSX2IP, ATG2B, SNTA1, SLC2A9, STEEP1, RAB7A, CPAP, UNC13C, DNAH7, INPP1, PI4K2A, SIX3, POLR3A, TENM1, RET, AASDH, COG4, PITRM1, METAP2, NUP210L, SLC43A3, DRC7, DLC1, IMPACT, SMC5, DDX60, SLX4IP, TLR2, LRRC7, PTPRF, ROGDI, ABCA1, TEC, TGFB3, SVIL, GTF2H2C, DSP, ATE1, CRYBG3, CD86, DOP1A, VPS13C, ZNF419, SCAI, CNTN5, ARFGEF1, ERN2, SLC9A7, BFSP1, FMNL2, CIB1, SCN8A, POU1F1, ERBB3, EEIG1, VWA3A, ADAMTS19, SPTAN1, ARHGAP32, SCN7A, CASTOR2, COMMD7, WWC3, MAN1B1, DCAF5, NCBP2L, PABPC1, TK2, CIMAP1C, PZP, ARMC2, HUS1, LRRC9, MAPKAPK2, ADCY3, SEC23A, GOLGA7B, RNF208, FBXL2, UTRN, SLC17A3, RAP1GAP2, POLB, PNPLA8, RAPGEF4

Column: 41598_2017_5960_MOESM5_ESM.xlsx-Supplementary_Table_5-Unnamed_146
Caption: (PKSP) search to identify novel putative substrates of these kinases. The resulting search produced 1234**5**  Supplementary Table 5
Genes (98): PTPRA, ZNF84, HPX, ZC3H4, PTPN20, FKBP5, ARHGAP39, TCF12, SRRM5, MAP3K15, PTPRK, PTPRS, IL7R, RTN4, DDIAS, PABIR2, PTPRZ1, RNF123, ABCA4, MTMR1, ZNF449, KRT8, PSG2, FOXF2, PTPRF, CEP44, ALDH3A2, GLE1, PSG1, HIVEP2, PRPF8, MITD1, FKBP10, MYOC, SIPA1L1, TAP2, SKIC3, RMDN2, PPP1R10, PCNX1, PTPN12, GOLGB1, CC2D2B, FAIM2, GPS2, RUFY2, MAP3K5, TMEM131, PTPRG, EFS, SH2B1, NACAD, SLC27A4, CCDC126, NADK2, NUP155, ERG, MGAT5, ATP13A2, ERAL1, SHROOM3, PTPRH, ADAM9, SH3GLB1, FUS, GALK2, TCEANC2, PTPRQ, LAT, PTPN11, CFAP74, STAT1, TMEM106C, FAM110C, CA12, NKX2-1, SMCR8, PKP2, PGLYRP4, SLC5A7, PTPN6, PES1, FSIP2, LBR, RPH3A, MAMDC2, HLA-E, RARA, OBSCN, PI4K2B, CEP162, LAMA5, CNTNAP2, PRMT2IP, GLI1, PTPRD, MICAL2, IRS4

Column: 41598_2017_5960_MOESM5_ESM.xlsx-Supplementary_Table_5-Unnamed_147
Caption: (PKSP) search to identify novel putative substrates of these kinases. The resulting search produced 1234**5**  Supplementary Table 5
Genes (64): RHOG, RABL6, LARP7, HSD17B4, SSTR5, CCT5, GPR87, GPR65, GAB2, F2RL3, CORO1A, RHOJ, MTBP, TWNK, CEP192, RBM6, MRPL10, MORN1, GPR25, HPN, RPL4, SPEN, MCHR1, NMUR1, MNMIP1, RASAL2, SLC25A1, WDR77, NRG3, SLC7A7, SSTR4, KATNAL1, SSTR3, RHOQ, RALA, STARD4, GRK3, DAB2IP, GAB4, DDX60, NYNRIN, ZMAT1, PRMT3, CD72, BDKRB2, CC2D2A, SCAF11, KRCC1, BRS3, KIAA2012, SELENBP1, CAB39L, SSTR1, NLRP2, ITSN1, SSTR2, RALB, STAT5A, DNAH17, STAT5B, CCR8, CDK5RAP2, SAMD11, HPSE2

Column: 41598_2017_5960_MOESM5_ESM.xlsx-Supplementary_Table_5-Unnamed_148
Caption: (PKSP) search to identify novel putative substrates of these kinases. The resulting search produced 1234**5**  Supplementary Table 5
Genes (76): NRG1, C7orf57, WDR3, UTP14A, SUV39H2, SYT14, LRRD1, VWA1, PIGO, LAMA1, PHLDB2, ARHGAP28, HLA-F, KCNJ11, PCDHGA4, UBE4A, WDR17, GPATCH8, SUCO, CARS1, DNAH11, KNTC1, JAK3, LDHB, LRIG1, UPP2, SUGCT, RCN2, LIAS, MDM2, UFL1, NUAK2, NOX1, IL1R1, SESN3, KCTD20, MAMDC2, ANKRD12, QRSL1, FSIP1, NBEAL2, CCNG1, MUTYH, MTOR, PDIA5, OTOG, SECISBP2, STAT5A, GBGT1, LRRC56, BAHCC1, RNF128, POLR3B, JAK1, MOV10, STAT5B, EIF3D, PLSCR4, XRCC6, IRAK1, SYNM, DHTKD1, INVS, ZFP36, SLC8A1, MYBPC1, CLEC16A, EZR, CSHL1, CSH2, LAMA4, HLA-E, IK, VPS33A, CSH1, NR3C2
